Paper: PMC9242654
Gene lists read by software from the paper's tables and supplementary files (Rummagene). Names were converted to human gene symbols, whatever the organism studied; row order is not kept.

Column: ijmm-50-02-05156.nxml--Gene_symbol
Caption: changed to refine the results. The 51 candidate circRNAs of miR-328-3p are listed in **Table II**  Candidate target circRNAs of miR-328-3pZNFX1TXLNAZMYM4ASPMARPC4WAPALCASP4ARPP19AKAP10OL1A1PAFAH1B3PTPRFYOD1TRIP12NR3C1PLECC9orf167PHB2SMAD3AES
Genes (24): ADH5, ADNP, ARID1A, ARL6IP1, BICRAL, EDAR, ESYT1, GIGYF1, HIC1, HNRNPDL, HNRNPF, ITGB1, MTA2, NEMF, PHC3, PXDN, RPL10, SERPINE1, SMG7, SQSTM1, TIMP1, UBFD1, VIM, ZBTB25

Column: ijmm-50-02-05156.nxml--Gene_symbol_1
Genes (19): AKAP10, ARPC4, ARPP19, ASPM, CASP4, NR3C1, PAFAH1B3, PHB2, PLEC, PTPRF, SMAD3, TLE5, TOR4A, TRIP12, TXLNA, WAPL, YOD1, ZMYM4, ZNFX1
